Source: Rummagene, which extracts columns of genes from supplementary tables. Genes are given as human symbols even where the study used another organism, and not in the table's order.

Genes (8): RPS20 RPS19 RPS13 RPS18 RPS21 RPS15 RPS17 RPS16
Column: cmae013_suppl_supplementary_information.pdf-1-Unnamed_0

Paper: PMC11461148
